Gene lists read by software from the paper's tables and supplementary files (Rummagene). Names were converted to human gene symbols, whatever the organism studied; row order is not kept.

Genes (9): CYP19A1, DNM3, FUBP3, JAG1, KIF1B, MARK3, PRKAR1A, SMAD3, SPTBN1
Column: v1.xml-Table_2-Neighbor_Gene

Paper: PMC5488332
